Gene lists read by software from the paper's tables and supplementary files (Rummagene). Names were converted to human gene symbols, whatever the organism studied; row order is not kept.

Genes (6): AIF1, CDH1, NPHS1, PECAM1, SIX2, TFAP2B
Column: 41467_2025_57795_MOESM1_ESM.pdf-1-Antibodies

Paper: PMC11910536
